Paper: PMC11998918
Source: Rummagene, which extracts columns of genes from supplementary tables. Genes are given as human symbols even where the study used another organism, and not in the table's order.

Column: Table2.xlsx-Annotation-MyList
Genes (27): ADGRE5, APLNR, ARHGEF15, BCL6B, COLEC12, CYBB, ECM1, EIF1AY, FAM167B, FCER1G, FSCN1, GATA3, GEM, GPR4, HBA1, HBA2, HBB, HLX, JCAD, LRRC32, LYZ, NRGN, OR51E2, PTGIS, RPS4Y1, SOX18, TYROBP
